Paper: PMC8215789
Gene lists read by software from the paper's tables and supplementary files (Rummagene). Names were converted to human gene symbols, whatever the organism studied; row order is not kept.

Column: 11689_2021_Article_9371.nxml--Gene
Caption: discovery of high-confidence genes associated with ASD and related NDDs [22], Iossifov and colleagues [**1**]  Gene–protein network involvement of 16 prevalent high-confidence NDD genesADNPARID1BASH1LASXL3CHD8DYRK1AFOXP1GRIN2BMECP2POGZPTENSCN2ASHANK3KMT5BSYNGAP1WDFY3
Genes (16): FOXP1, ASH1L, PTEN, ARID1B, MECP2, ASXL3, KMT5B, POGZ, CHD8, GRIN2B, SCN2A, DYRK1A, ADNP, SYNGAP1, WDFY3, SHANK3
